Paper: PMC12153128 (part 8 of 9)
Gene lists read by software from the paper's tables and supplementary files (Rummagene). Names were converted to human gene symbols, whatever the organism studied; row order is not kept.

Column: 10020_2025_1266_MOESM8_ESM.xlsx-cluster4-gene
Genes (162): CAV1, PREX2, LIFR, PYGO2, ADGRF5, GARRE1, SPTBN1, ITGA5, PLVAP, CLEC1A, SORBS1, FAM124B, EPAS1, CALCRL, RDX, ITM2B, LMO2, KRT10, CAVIN2, RAI14, FSCN1, SEC14L1, CLEC3B, ECSCR, ETS1, GNAI2, TCF4, CD320, ARAP3, PFN1, VIM, HHEX, ELK3, VWF, MBNL2, PRKCH, ELMO1, JCAD, MEIS2, LAPTM5, KDR, TEK, CDH5, CD34, FOXO1, HDAC7, FAM43A, ITGA2, SCARF1, KIT, PTPRB, GFM1, MEF2C, MAP3K11, CCDC85B, FLI1, PCDH17, MMRN2, NRP1, SOX17, PRDM1, YES1, ROBO4, RGCC, MAGI1, NREP, FABP5, SHE, VWA5A, COL15A1, BCL6B, CYYR1, SPARCL1, GNG11, GASK1B, FILIP1, RALB, TACC1, GPIHBP1, MXRA5, COL18A1, PPP2R5A, DOCK9, THSD1, ILDR2, AHR, MAPRE2, RPS6KA3, TJP1, LXN, CAV2, ARHGDIB, TSPAN18, PEA15, SSH2, CDC42EP3, LPAR6, PLEKHG1, SIPA1, KIAA1217, MSN, RAMP2, CALM1, HS2ST1, LDB2, EGFL7, CLIC1, ARHGEF3, TM4SF1, ARHGAP18, DPYSL3, MECOM, PLK2, TPM3, COTL1, ITGA6, EFR3A, CLEC14A, PTPRM, ZEB1, JMJD1C, VASH1, CLEC2D, MANSC1, GFOD2, TCN2, JUP, FAM13C, PLEKHA1, ARHGAP29, TMSB4X, SMAGP, THBD, ARFGEF3, ACSL4, SH3GLB1, RAPGEF5, CTNND1, EFNA1, ADGRL2, HSPB1, ATP2B1, MMRN1, HPGD, IFITM3, RASGRP3, SPARC, EMCN, ERG, AFAP1L1, S1PR1, SNRK, COL4A1, CHD7, PAM, SELENOW, RASIP1, GYPC, PECAM1, NR5A2, MAP1B, QKI

Column: 10020_2025_1266_MOESM8_ESM.xlsx-cluster4-genes_no_LOC
Genes (171): CD320, ACSL4, NRP1, ELMO1, KDR, GARRE1, CAVIN2, SPARC, SHE, CCDC85B, HSPB1, FAM13C, MECOM, ADGRF5, RAI14, SEC14L1, ITGA5, HHEX, ARAP3, PLVAP, TCF4, COL18A1, ARHGEF3, ELK3, RGCC, ERG, BCL6B, FILIP1, LAPTM5, MSN, MMRN2, CDC42EP3, TCN2, ADGRL2, TM4SF1, PECAM1, ETS1, ITM2B, HPGD, AHR, ARHGDIB, VIM, PAM, CAV1, KRT10, RDX, PEA15, MEIS2, ECSCR, CLEC1A, TMSB4X, ZEB1, GFM1, TPM3, EFNA1, YES1, MAGED2, EFR3A, PRKCH, ATP2B1, AFAP1L1, MANSC1, TACC1, CLEC2B, EGFL7, MAP1B, SIPA1, ARHGAP29, COL4A1, SPARCL1, MXRA5, ITGA6, RAPGEF5, DPYSL3, RASGRP3, ARHGAP18, PCDH17, VASH1, LXN, CLEC14A, GPIHBP1, EMCN, FOXO1, ROBO4, LPAR6, SULT1A1, SOX17, NR5A2, HS2ST1, MMRN1, TEK, COL4A2, TJP1, SPTBN1, LDB2, KIAA1217, FAM43A, THSD1, MEF2C, VWA5A, GASK1B, KIT, FAM124B, MBNL2, TSPAN18, JUP, LIFR, PREX2, NREP, SMAGP, RAMP2, PTPRB, QKI, CHD7, CLIC1, RASIP1, CD34, CLEC2D, IFITM1, PFN1, APOA1, THBD, CD36, SH3GLB1, IFITM3, COL15A1, ITGA2, SCARF1, LMO2, JCAD, VWF, SELENOW, HDAC7, PRDM1, SSH2, CAV2, ILDR2, PTPRM, MAP3K11, DOCK9, EPAS1, FLI1, CALM1, CLEC3B, GNAI2, FABP5, GNG11, S1PR1, PLK2, ARFGEF3, PLEKHG1, CDH5, MAGI1, SORBS1, MAPRE2, CYYR1, CALCRL, CTNND1, RALB, GNG2, RPS6KA3, PPP2R5A, GYPC, PLEKHA1, GFOD2, COTL1, JMJD1C, PYGO2, CYB5R3, FSCN1, SNRK

Column: 10020_2025_1266_MOESM8_ESM.xlsx-cluster5-gene
Genes (92): PTTG1, MKI67, NCAPG, TUBB, DUT, MCUB, PRC1, BUB1, CCNA2, PTN, CDC20, HMMR, KIF11, UBE2S, TTK, BANF1, RAD21, BIRC5, CENPE, ANLN, ARL6IP1, CDKN2C, TOP2A, STMN1, SMC4, UHRF1, CKAP2, NDC80, SPC24, CENPF, CD99, CDCA2, PIMREG, TYMS, KIF2C, SHCBP1, DEK, UBL4A, CKAP2L, CALM3, CALM1, NUF2, DEPDC1, DIAPH3, HMGN2, CKAP5, KIF15, ATAD2, UBE2T, PCLAF, CCNB2, TUBB6, NUCKS1, ANP32E, RACGAP1, TPX2, CKS1B, KNL1, CENPW, MIS18BP1, LGALS1, ASPM, CCNB1, KIF22, KIF20B, TMPO, LMNB1, KIF23, HMGB3, AURKA, CENPK, HMGB2, CENPN, H2AZ1, KIF4A, DLGAP5, KNSTRN, CENPA, KIFC1, MAD2L1, KIF20A, FBXO5, NUSAP1, PRDX1, CDCA3, SMC2, AURKB, UBE2C, KPNA2, CALM2, BUB1B, MND1

Column: 10020_2025_1266_MOESM8_ESM.xlsx-cluster5-genes_no_LOC
Genes (106): MKI67, TUBA1C, UHRF1, SMC4, DLGAP5, AURKB, CENPN, H1-10, CCNA2, PTN, CDCA2, BANF1, NUF2, CKAP2L, DEK, TMPO, CKS2, KNL1, NCAPG, HMMR, MAD2L1, CALM3, TTK, TUBA1B, H1-2, TPX2, CDC20, SPC24, H2BC1, ATAD2, H1-4, TUBB, ANP32E, CKAP2, PRC1, CENPA, PCLAF, KIF4A, CKS1B, HMGB3, KIF11, HMGB1, PRDX1, TOP2A, FBXO5, UBE2C, PTTG1, KIF23, ARL6IP1, CENPK, H1-3, KIFC1, DUT, CALM2, NDC80, RACGAP1, CD99, LGALS1, DEPDC1, CCNB2, CCNB1, SHCBP1, H2AZ2, STMN1, BUB1, KIF22, H2AZ1, KIF15, DIAPH3, H1-5, BIRC5, KIF20B, NUCKS1, UBE2T, H1-0, MND1, MIS18BP1, RAD21, NUSAP1, TUBB6, ANLN, KIF20A, H2AC20, TUBB4B, LMNB1, TYMS, HMGN2, KPNA2, CKAP5, HMGB2, CENPF, CENPW, CENPE, MCUB, CALM1, KIF2C, SMC2, CDCA3, PIMREG, AURKA, KNSTRN, BUB1B, UBE2S, UBL4A, ASPM, CDKN2C

Column: 10020_2025_1266_MOESM8_ESM.xlsx-cluster6-gene
Genes (51): LPP, DHRS3, PPP1R12A, FLNA, MAP1B, ACTG2, MYOCD, ACTA2, NET1, TPM1, RGS2, TPM2, MYL6, PRXL2A, ATP2A2, RASL12, FLRT2, IRAG1, SPARCL1, CNN1, SEMA3C, SH3BGR, TAGLN, IGFBP5, PDLIM7, EDNRB, NEXN, ADAMTS5, COL4A1, MGST3, ID2, SBSPON, MYH11, CALD1, KCNMB1, TGFBR3, DES, MYLK, PDLIM3, FGF18, HHIP, TMEM47, DSTN, NRG2, COL14A1, PLN, DCN, SYNPO2, SYNE1, WFDC1, ID4

Column: 10020_2025_1266_MOESM8_ESM.xlsx-cluster6-genes_no_LOC
Genes (52): MYL6, PDLIM7, PLN, RASL12, ID2, MGST3, SH3BGR, TPM1, HHIP, ID4, TMEM47, NEXN, DST, CNN1, TPM2, MAP1B, MYH11, PDLIM3, ACTG2, SYNPO2, FLNA, PRXL2A, DHRS3, ADAMTS5, TAGLN, FLRT2, NET1, DSTN, SEMA3C, TGFBR3, ATP2A2, DCN, COL14A1, ACTA2, SBSPON, KCNMB1, MYLK, WFDC1, IGFBP5, IRAG1, SYNE1, FGF18, CALD1, NRG2, SPARCL1, EDNRB, COL4A1, RGS2, PPP1R12A, DES, LPP, MYOCD

Column: 10020_2025_1266_MOESM8_ESM.xlsx-cluster7-gene; 10020_2025_1266_MOESM8_ESM.xlsx-cluster7-genes_no_LOC
Genes (18): SPARC, MGP, PLAC9, MFAP2, CCDC80, SERPINF1, COL3A1, PTN, FBN1, DCN, DLK1, MEST, COL1A1, OGN, PCOLCE, CST3, COL1A2, BGN

Column: 10020_2025_1266_MOESM8_ESM.xlsx-cluster8-gene
Genes (41): TSEN34, HMGN2, CDT1, RRM2, HELLS, CDK4, DHFR, NRM, PCNA, SMC3, DUT, RPA3, DSN1, DEK, GMNN, RBP1, LMNB1, CHEK1, DTYMK, MCM7, RANBP1, RRM1, UHRF1, PARP1, NASP, SIVA1, H2AZ1, MCM4, STMN1, SMC2, DTL, DNAJC9, RFC2, PTMA, ATAD2, TYMS, DNMT1, PRIM1, MCM6, TUBB, BID

Column: 10020_2025_1266_MOESM8_ESM.xlsx-cluster8-genes_no_LOC
Genes (43): DUT, TUBA1B, HELLS, RRM1, MCM6, CDT1, PTMA, BID, TYMS, RANBP1, STMN1, CHEK1, SMC2, RRM2, DSN1, DNMT1, SMC3, CDK4, RPA3, NASP, DTYMK, H2AZ1, ATAD2, RBP1, TSEN34, HMGN2, UHRF1, HMGB1, DEK, DTL, SIVA1, GMNN, DHFR, NRM, TUBB, PCNA, DNAJC9, PRIM1, PARP1, MCM4, MCM7, LMNB1, RFC2

Column: 10020_2025_1266_MOESM8_ESM.xlsx-cluster9-gene
Genes (46): VIM, COL4A1, SEMA5A, RASL12, TPM1, MEST, TPM2, SEPTIN4, ID4, REM1, PPP1R12A, MGST3, ITGA1, PMEPA1, IGFBP7, RAMP1, ACTA2, PKDCC, HEYL, GUCY1B1, PKIG, LIMS1, CPE, SPARC, MYH11, TIMP1, PARM1, CALD1, IL6R, RARRES2, GUCY1A1, LHFPL6, CST3, NCKAP5, MEF2C, MFGE8, MGP, SEPTIN7, COXFA4L2, TAGLN, FILIP1, NOTCH3, ABCC9, WFDC1, KCNJ8, PEAK1

Column: 10020_2025_1266_MOESM8_ESM.xlsx-cluster9-genes_no_LOC
Genes (49): COL4A2, ITGA1, MEST, LIMS1, TUBA1A, RARRES2, PMEPA1, TIMP1, REM1, PEAK1, HEYL, SEPTIN4, COL4A1, IGFBP7, PKDCC, COXFA4L2, GUCY1A1, TAGLN, SPARC, MGP, PPP1R12A, VIM, FILIP1, RASL12, ABCC9, KCNJ8, COX4I2, SEPTIN7, CST3, IL6R, PARM1, RAMP1, MEF2C, NOTCH3, MGST3, LHFPL6, WFDC1, CALD1, NCKAP5, SEMA5A, TPM1, CPE, TPM2, PKIG, ID4, GUCY1B1, ACTA2, MFGE8, MYH11

Column: 10020_2025_1266_MOESM8_ESM.xlsx-cluster10-gene
Genes (13): EPB41, HMBS, HBM, AHSP, BLVRB, TENT5C, ALAS2, TMCC2, GABARAPL2, TRIM10, PRXL2A, GPX1, FTL

Column: 10020_2025_1266_MOESM8_ESM.xlsx-cluster10-genes_no_LOC
Genes (15): HBM, BLVRB, EPB41, TRIM10, HMBS, ALAS2, GPX1, TMCC2, FTL, PRXL2A, GABARAPL2, TENT5C, HBA1, AHSP, ATP5IF1

Column: 10020_2025_1266_MOESM8_ESM.xlsx-cluster11-gene
Genes (129): C1QC, ZC3H12C, PTPN18, PSMB9, TNFRSF1B, PTPRC, FYB1, ACP5, CLEC3B, ATP6V1E1, LAPTM5, HCLS1, FCER1G, CD68, F13A1, HMOX1, SPP1, IGSF6, PSAP, B2M, LGALS3, C1QB, CSF1R, SIGLEC1, CTSZ, TNFAIP3, IRF8, AIF1, SELENOP, EHD4, C1QA, BLVRB, TYROBP, CYBB, NFKBIA, BCL2A1, PTPN6, SPI1, GPX3, CTSS, FCGRT, LCP1, CKB, SAT1, CFD, EPS15, LCP2, LAT2, CREG1, CTSK, MAN2B1, FTH1, RHOG, PIK3AP1, DOCK8, GLUL, LIPA, PLBD1, PLAC8, NRROS, PLEK, NLRP3, RARRES1, IL18, IL1A, EMILIN2, CD86, TMSB4X, SLC7A7, RAB32, CTSC, NFKBIZ, CXCL8, CSTB, FERMT3, CXCL16, APBB1IP, PSTPIP1, TLR2, SOAT1, GPX1, HEBP1, LY96, MS4A7, ANXA1, SRGN, LYVE1, BTG2, NFKBID, EFHD2, RNASE6, CFP, BIN2, LYN, CTSA, LST1, NRP2, NIBAN1, DOCK2, SIRPA, HERPUD1, KCTD12, RASGEF1B, GRN, MRC1, SDCBP, FTL, TFEC, DAB2, NOCT, SLC40A1, CD53, METRNL, PARVG, LAMP1, ELMO1, PLAUR, BTG1, RGS10, ARPC1B, DUSP2, C5AR1, CD83, PRDM1, RGS1, IL6R, CTSB, TIMD4, NPC2

Column: 10020_2025_1266_MOESM8_ESM.xlsx-cluster11-genes_no_LOC
Genes (141): EHD4, ATP6V1E1, RAB32, ACP5, TLR2, SPP1, ANXA1, LCP1, APBB1IP, PTPN18, HLA-DMB, CXCL8, BTG1, RASGEF1B, ZC3H12C, FYB1, SIGLEC1, SAT1, TYROBP, NFKBIA, EPS15, DUSP2, FTH1, RGS10, MAN2B1, BLVRB, C1QB, GPX1, CCR1, CTSK, CTSS, SDCBP, CD83, LAPTM5, IL6R, BTG2, PSAP, C1QC, LY96, PTPN6, CLEC3B, CYBB, EMILIN2, NRP2, PSTPIP1, PLBD1, IGSF6, PYCARD, LYVE1, PLAUR, CCL8, NFKBID, PSMB9, IRF8, RHOG, PTPRC, TMSB4X, PIK3AP1, GLUL, SRGN, SLC40A1, FCER1G, SIRPA, CSTB, KCTD12, FCGRT, CKB, MRC1, CSF1R, METRNL, C5AR1, CD53, PLEK, LIPA, GRN, CFD, LCP2, BIN2, NPC2, MS4A7, CTSB, DOCK8, LAMP1, TFEC, ARPC1B, LYN, CSF2RA, IL18, CTSZ, CCL4, LGALS3, ELMO1, FTL, SOAT1, HEBP1, CD68, NLRP3, CD86, F13A1, STAB1, NIBAN1, PARVG, NOCT, HERPUD1, CD163, LST1, SELENOP, LAT2, BCL2A1, PRDM1, TNFRSF1B, FERMT3, RGS1, SLC7A7, DOCK2, CYBA, PLAC8, CTSC, TIMD4, MPEG1, B2M, CXCL16, NFKBIZ, EFHD2, CFP, HMOX1, NRROS, GPX3, CREG1, DAB2, C1QA, RNASE6, SPI1, HCLS1, CTSA, CCL3, AIF1, RARRES1, FOLR2, IL1A, TNFAIP3

Column: 10020_2025_1266_MOESM8_ESM.xlsx-cluster12-gene
Genes (122): IFI16, CD3E, PTPRE, CD3G, ABRACL, EZR, FYN, GPR171, LDHA, ICOS, IL2RG, RIPOR2, ID2, TNFRSF1B, DDX21, DOCK2, GMFG, TPT1, ODC1, HCST, PRDX6, MT-ND3, TAP1, CORO1A, SAT1, PTPN18, CD37, MAP1LC3A, ZC3H10, PABPC1, LAT, SIT1, PSTPIP1, GPR183, LAPTM5, PDE4B, PTPRCAP, SEPTIN6, PDE3B, SSR4, SERP1, CD69, LCP2, EEF1A1, BTG1, TAGAP, NACA, EEF1G, DOCK10, ARPC3, EIF1, LIMD2, SKAP1, FNBP1, PSMG4, BIRC3, PARVG, TNFAIP3, RHOH, DUSP2, SAMSN1, ELF1, STK17B, PFN1, REL, STK17A, PSMB9, CTSW, DDX5, ARPC1B, CREM, CD7, ARPC2, LCK, BCL2A1, SAMHD1, LCP1, COTL1, WAS, EEF1B2, ATP5MG, FKBP5, EIF3K, GIMAP1, RGS2, NR4A2, PTPRC, FYB1, ACAT1, MBNL1, ETS1, GPX1, NCR3, PLAC8, CD2, ARHGDIB, SATB1, SLA, SRSF5, UXT, TUBA4A, IL7R, EDF1, CD3D, RACK1, APBB1IP, TPM3, RAC2, PSMB8, SRGN, CXCR4, TMSB4X, LTB, CD28, GPSM3, SPOCK2, RGS1, SH2D1A, B2M, EIF3G, SEPTIN1, TRAF3IP3

Column: 10020_2025_1266_MOESM8_ESM.xlsx-cluster12-genes_no_LOC
Genes (137): APBB1IP, ZC3H10, GIMAP1, CD28, CORO1A, ATP5MG, BCL2A1, PTPN18, STK17A, RGS1, REL, TAGAP, EIF3G, DDX5, PSMB8, IL7R, EEF1B2, RACK1, RPS28, TNFAIP3, CD3E, DDX21, LDHA, SAT1, ARHGDIB, SAMHD1, RPL13, LTB, FYN, PABPC1, TRAF3IP3, LAT, PLAC8, NR4A2, ID2, CD37, ABRACL, CD3G, TPM3, COTL1, PDE3B, BTG1, PTPRE, RPS23, STK17B, PTPRC, ARPC3, CTSW, WAS, PFN1, PARVG, GPR171, RIPOR2, MAP1LC3A, PSTPIP1, ELF1, UBD, DOCK10, NACA, SRSF5, DUSP2, RGS2, ETS1, ODC1, DOCK2, EZR, BIRC3, EIF1, LAPTM5, RPL17, RHOH, RPS15, SRGN, FKBP5, PTPRCAP, MBNL1, LIMD2, EIF3K, TMSB4X, HCST, SSR4, IL2RG, IFI16, SKIC8, TNFRSF1B, SIT1, RPL37A, LCK, GIMAP5, SEPTIN1, CD3D, GPSM3, UXT, RAC2, FYB1, EEF1A1, CREM, PSMB9, FNBP1, ACAT1, GPX1, IFITM1, TUBA4A, B2M, LCP2, CXCR4, MT-ND3, COX4I1, TPT1, SATB1, EEF1G, PDE4B, GMFG, IFI27L1, CD7, RPL39, RPL27A, CD69, EDF1, GPR183, SH2D1A, NCR3, ARPC2, SPOCK2, SKAP1, ARPC1B, SERP1, TAP1, SLA, ICOS, LCP1, SAMSN1, CD2, PSMG4, SEPTIN6, RPL14, PRDX6

Column: 10020_2025_1266_MOESM8_ESM.xlsx-cluster13-gene
Genes (31): PROX1, CCL21, VIM, PTX3, FLT4, FABP5, S100A10, KDR, CLEC3B, LAPTM5, PPFIBP1, CAVIN2, PTN, NRP2, TCN2, PECAM1, TSPAN18, MMRN1, ANXA2, MMP9, RAMP2, FTL, CALM1, MAP1B, KCTD12, ECSCR, GNG11, TPM3, GJA1, LMO2, TFPI

Column: 10020_2025_1266_MOESM8_ESM.xlsx-cluster13-genes_no_LOC
Genes (37): APOA1, VIM, PTX3, STAB1, PPFIBP1, MT2A, S100A10, LMO2, CLU, FABP5, CLEC3B, GNG11, GJA1, ECSCR, MMRN1, CAVIN2, CALM1, ANXA2, NRP2, TSPAN18, MAP1B, TCN2, TPM3, PROX1, KDR, HBA1, RAMP2, PECAM1, LAPTM5, KCTD12, TFPI, FLT4, MMP9, FTL, ATP5F1E, PTN, CCL21

Column: 10020_2025_1266_MOESM8_ESM.xlsx-cluster14-gene
Genes (167): ARGLU1, SLC38A2, LUC7L3, VCL, ADAMTS6, AFF4, DMD, SON, SLC4A7, BMP1, ZFAND6, SLC25A36, SFPQ, DDX17, YOD1, PHACTR4, KIAA1217, PHIP, PKP4, TEAD1, EIF5, OGT, PACSIN2, SYTL2, LAMA3, TIA1, MECOM, TUFT1, ANK3, SRSF3, KMT2C, PAXBP1, SRSF5, ITGB6, KDM5A, PUM2, EFCAB8, QKI, PNISR, VEZF1, ATXN1, ZBTB20, OGA, CCSER1, CHD2, NFAT5, ERC1, ATRX, VEPH1, CSNK1A1, ZKSCAN1, RBMX, IFRD1, POU2F1, FOXA1, CXADR, LRRFIP1, CDH1, ADNP, RBM23, FOXP1, REL, EML4, ANKRD12, THBS1, SCAF11, PKHD1, NEBL, CCNL1, ATXN2, NR4A2, CAMTA1, USP37, MBNL1, GPC5, ATP13A3, MT-ATP6, TNIK, MT-ND4, CPSF6, TJP1, SF3B1, SREK1, ATP2A2, MAT2A, FBXW11, MOB1B, GOLGA4, ARIH1, LSMEM1, TRA2B, SETD5, WSB1, DUSP5, KLHL15, PAPOLA, CCNT2, MCL1, HNRNPH1, SYNE2, TIPARP, NGLY1, AKAP9, EZH2, NIPBL, RBBP6, BRAF, NKTR, FNBP4, NR2C2, ZBTB10, ARHGAP5, LRRK2, UBE2J1, HYCC1, RBM47, ZNF207, PAN3, NEDD4L, SIK3, MAP2, ZC3H11A, CHD6, FOXP2, ATP8A1, ATF7IP, RAPGEF2, SRSF1, KDM3A, MT-ND6, ARL5B, PCF11, CD2AP, GLS, JMJD1C, RBM14, ZNF644, FGD4, COQ10B, MARCHF6, NDFIP2, SENP2, GOLGB1, UTRN, SNX16, TENM1, ITGB8, MT-ND3, LPP, MT-ND2, PPM1B, DUSP16, CREM, KLF5, SOX5, RNPC3, BACH2, STOX2, ELF1, RNF19A, BAIAP2, LMO7, ETNK1, MAP7, MT-ND1, MAP3K2, LATS2

Column: 10020_2025_1266_MOESM8_ESM.xlsx-cluster14-genes_no_LOC
Genes (169): SLC38A2, CYP1B1, CSNK1A1, EIF5, PAN3, POU2F1, ERC1, RAPGEF2, HYCC1, SREK1, EFCAB8, BAIAP2, RBM14, QKI, THBS1, LMO7, SON, GOLGA4, EML4, FOXP2, NEDD4L, PPM1B, TEAD1, RBMX, FBXW11, TENM1, FNBP4, OGA, FGD4, STOX2, CD2AP, FOXP1, VEZF1, SLC4A7, LPP, DMD, NGLY1, MT-ND3, HNRNPH1, PUM2, DUSP16, SIK3, ANK3, ZFAND6, CAMTA1, ZNF207, KLHL15, COQ10B, MAP7, PCF11, LRRFIP1, NEBL, LATS2, YOD1, TIA1, ELF1, PKHD1, KIAA1217, ZC3H11A, PAXBP1, CHD6, SF3B1, ETNK1, SRSF3, JMJD1C, EZH2, MBNL1, SRSF1, ZBTB20, CCNL1, SNX16, RBM47, TNIK, RNF19A, ATRX, REL, LRRK2, KLF5, SENP2, MAT2A, NDFIP2, SOX5, SFPQ, ZBTB10, RBBP6, NR2C2, SETD5, MARCHF6, MT-ND6, ATP2A2, GOLGB1, AFF4, UBE2J1, NKTR, PACSIN2, GLS, FOXA1, PAPOLA, SLC25A36, BACH2, CD46, ATP13A3, MECOM, MT-ND2, SYTL2, LAMA3, NR4A2, PHIP, PHACTR4, AKAP9, SCAF11, NFAT5, CREM, KMT2C, SYNE2, MT-ND4, VEPH1, MCL1, MAP3K2, BMP1, ZKSCAN1, TJP1, CCNT2, TIPARP, ANKRD12, USP37, DUSP5, KDM3A, CCSER1, KDM5A, ITGB6, ARHGAP5, PKP4, CHD2, TRA2B, DDX17, MOB1B, IFRD1, CXADR, TUFT1, OGT, UTRN, PNISR, ARGLU1, ARIH1, ADNP, ATF7IP, GPC5, RNPC3, MT-ATP6, MT-ND1, VCL, ITGB8, CDH1, ATXN2, CPSF6, WSB1, ARL5B, LSMEM1, BRAF, LUC7L3, ZNF644, NIPBL, ADAMTS6, ATXN1, ATP8A1, RBM23, MAP2, SRSF5

Column: 10020_2025_1266_MOESM8_ESM.xlsx-cluster15-gene
Genes (222): TMEM238, DNAH6, CEP126, CLDN4, CCDC81, WFDC2, ROPN1L, RPGR, DYNLL1, STMND1, ARMC2, MIF, ROPN1, PIH1D2, PRR29, RSPH14, DYNLT2B, TTC21A, CCDC39, SLC26A2, CCDC40, CD55, KRT8, CDKL2, CFAP43, TSGA10, LRRC23, ORMDL2, RSPH4A, FBXO36, PDLIM1, DZANK1, CKB, RIBC2, PLTP, MLF1, IFT38, LRRIQ1, FOXJ1, ARMC3, NEK10, OSCP1, FMO2, VMO1, ZNF474, DSTN, ERICH2, MBD1, DRC7, MORN5, HOPX, CFAP251, CFAP61, ANXA1, AGR2, SLAIN2, CFAP45, TACSTD2, DNAH11, TPPP3, ZMYND10, WDR38, CFAP44, TEX9, SAT1, IFT54, IFT22, DNAI3, TST, NHERF1, CFAP52, CALM2, CFAP100, AQP4, DNAAF1, SPAG6, FBXW9, TFF3, SPAG1, CCDC13, TSTD1, WDR54, MAL2, MYB, DRC11, KRT18, PON3, TEKT2, SPEF2, UBXN10, PACRG, DNAAF6, FANK1, AK9, MYO6, DCDC2B, DRC12, DNAI4, CIMAP3, LRRFIP1, SAMD15, CAPSL, ALCAM, NUDC, DRC3, RSPH9, LDLRAD1, ALDOA, FAM81B, TSPAN1, VWA3B, SOX2, SNTN, HYDIN, ANXA2, STK33, LRRC71, TUBA4A, MGST1, SPEF1, CCDC146, ENKUR, DTHD1, CDC42EP3, CFAP70, ALDH2, RIBC1, LHB, EFHC1, AKAP14, DNAAF3, SPAG17, ODAD4, CFAP210, PCBD1, NSUN7, DNAI7, CFAP161, DNAH9, NEK11, AK7, CFAP54, KCNRG, DNAH5, CCDC170, PPDPF, ANKRD66, FSIP1, SMIM5, CHCHD10, NME9, CLXN, SPATA18, MNS1, SMPD2, PRDX6, TSNAXIP1, DNAH7, CCDC78, AGBL2, DYNLRB2, DRC2, ADGB, MORN2, DYDC2, KIF27, CATIP, SLC16A11, FAM161A, TEKT1, VMAC, PERP, DYNLT4, LZTFL1, FHAD1, HSPA4L, RSPH1, CCDC17, IFT57, ERICH3, LRRC10B, CAPS2, CIMAP1B, RBL2, TMEM212, ZBBX, SAXO4, PPIL6, TNFRSF6B, PRRG4, DZIP1L, DNAH12, EMB, DRC1, ECT2L, VWA3A, DPCD, IZUMO4, DNAAF11, CD9, DRC9, TSPAN19, CCDC60, S100A11, MORN3, EZR, CFAP69, SLC44A4, UCP2, FXYD3, LRGUK, TAGLN2, WFDC3, CFAP144, ALDH1A1, RABL2B, KRT7, EHF, CIMIP2B, SAXO2, SPA17, CALM1

Column: 10020_2025_1266_MOESM8_ESM.xlsx-cluster15-genes_no_LOC
Genes (238): DNAH9, MGST1, CFAP161, RSPH9, CKB, DNAH7, DCDC1, WDR38, IFT22, MORN2, CCDC60, NHERF1, SEC14L3, CFAP52, ORMDL2, CCDC39, CFAP251, DZANK1, FBXW9, LHB, ERICH3, PPDPF, IFT54, DZIP1L, VWA3A, FAM161A, DRC7, MNS1, CFAP44, ANKRD66, MBD1, SPAG17, CCDC78, RPGR, FHAD1, HSPA4L, WFDC2, LRRC23, DSTN, CIMIP2B, SMIM5, TEX9, MORN3, CD55, ECT2L, DNAI3, SPA17, CIMAP3, TEKT4, CFAP69, CCDC17, RIBC1, MYO6, ARMC2, TSNAXIP1, SOX2, DPCD, WFDC3, DNAAF3, ZNF474, AKAP14, DNAI7, DNAH11, IFT57, AK9, CFAP61, TUBA4A, EFCAB10, UCP2, CYP4B1, GSTA4, CFAP210, CXCL17, CLU, TMEM212, ALDH2, CCDC146, TAGLN2, ADGB, PACRG, EHF, CHCHD10, MAL2, CLDN4, SPAG6, SPEF2, NME9, DNAH6, KRT7, STK33, DRC12, CFAP54, TUBB4B, SNTN, DYNLL1, TSGA10, DNAAF1, DNAI4, SPATA18, DRC9, ANXA8, CDC42EP3, NSUN7, CALM1, PCBD1, CCDC170, TSPAN19, ZBBX, TSPAN1, FANK1, CCDC13, DNAAF11, TFF3, TEKT2, AGBL2, CFAP144, RSPH1, DYDC2, PRR29, MORN5, CALM2, CD9, ROPN1, DRC3, RABL2B, TMEM238, SLC26A2, ANXA2, ROPN1L, DYNLT2B, ALDH1A1, ENKUR, RSPH4A, WDR54, KCNRG, ANXA1, SAXO4, IFT38, SAXO2, LDLRAD1, CFAP45, PDLIM1, NUDC, LZTFL1, TNFRSF6B, DTHD1, FXYD3, SAT1, FAM81B, EFHC1, TPPP3, SMPD2, SLC44A4, VMAC, IZUMO4, DNAH12, CATIP, DCDC2B, LRRC9, KRT19, MLF1, DYNLRB2, EZR, TEKT1, MYB, H2AJ, UBXN10, TST, TMT1A, S100A11, TSTD1, ERICH2, DRC2, HOPX, CCDC40, ALCAM, AGR2, VWA3B, STMND1, DRC1, CEP126, KRT8, CLXN, FMO2, CFAP70, ZMYND10, CAPSL, LRRC10B, LRRFIP1, ALDH3B1, SPAG1, AQP4, HYDIN, DYNLT4, SLAIN2, KIF27, SLC16A11, CFAP100, DRC11, ARMC3, VMO1, LRGUK, FOXJ1, PON3, CDKL2, PLTP, ALDOA, CIMAP1B, RBL2, CAPS2, PRDX6, FSIP1, SPEF1, PPIL6, DNAH5, DNAAF6, TACSTD2, LRRIQ1, FBXO36, RIBC2, KRT18, TTC21A, RSPH14, SAMD15, COX4I1, CCDC81, AK7, ODAD4, LRRC71, PRRG4, MIF, EMB, NEK11, PERP, NEK10, PIH1D2, OSCP1, CFAP43

Column: 10020_2025_1266_MOESM8_ESM.xlsx-cluster16-gene
Genes (116): SETX, ADA, CHCHD7, BAG2, SYCE1L, TPT1, MEF2C, PSMB8, ODC1, PLD4, HMGB2, REL, OAZ1, CCR7, FNBP1, BTG1, IQGAP2, CXCR4, LTB, IKZF1, ELMO1, MTF2, RIPOR2, BTK, HSPA8, DNAJB1, LRRFIP1, FTH1, HSP90AA1, PSMB9, TAGAP, GPX1, ARPC2, PLAC8, RCSD1, FKBP11, MILR1, GPSM3, CARD9, LIMD2, APBB1IP, MAN2B1, PXDC1, LAPTM5, PMAIP1, AFF3, PTPRC, TPM3, CD74, DUSP6, SERP1, PABPC1, OSTF1, RGS1, CD37, ZNF706, PTPRCAP, SAT1, TYROBP, HSPH1, DOCK2, FAM107B, PTPN18, LYN, B2M, PIK3AP1, BIN2, H3-3B, CDK2AP2, EIF1, CD79A, UCP2, LCP1, SPCS1, DUSP2, SRGN, CD79B, PDE4B, JMJD1C, JCHAIN, SEPTIN6, BLNK, HCST, GRK2, CACYBP, GMFG, GPR183, SEC11C, RAC2, FCMR, IRAG2, ST8SIA4, ARPC1B, CREM, SLC5A3, HCLS1, ARHGDIB, SSR4, TCF4, EZR, SNX25, HSPA6, IRF8, CALM1, ATP5MG, HSPD1, SFT2D1, IL2RG, CLEC3B, CTSS, PTPN6, CORO1A, ELF1, LY86, CMTM7, U2AF1L4

Column: 10020_2025_1266_MOESM8_ESM.xlsx-cluster16-genes_no_LOC
Genes (123): CXCR4, H3-3B, HSPH1, DNAJB1, HCLS1, SEPTIN6, MILR1, PTPN18, CD37, ARHGDIB, ELF1, OSTF1, PABPC1, EZR, IL2RG, LRRFIP1, DUSP2, GRK2, CARD9, PMAIP1, JMJD1C, FNBP1, RGS1, ODC1, MTF2, LCP1, PXDC1, CDK2AP2, RAC2, IRF8, PTPN6, H2BC15, SLC5A3, CMTM7, LIMD2, FAM107B, PTPRC, HLA-DMB, HSPD1, FKBP11, LY86, UCP2, TYROBP, JCHAIN, BTK, TAGAP, LYN, CCR7, TPM3, TCF4, CLEC3B, CHCHD7, SSR4, REL, RIPOR2, IKZF1, CD79B, BIN2, CORO1A, GPX1, MAN2B1, BTG1, CTSS, CD79A, HLA-DOA, SFT2D1, PTPRCAP, FTH1, SEC11C, HSP90AA1, ATP5MG, HMGB2, TPT1, CYBA, SERP1, CREM, LTB, ARPC1B, PIK3AP1, ELMO1, PSMB8, APBB1IP, ZNF706, PDE4B, DUSP6, PLAC8, SRGN, EIF1, RPL17, IRAG2, HLA-DMA, U2AF1L4, PSMB9, PLD4, ADA, RCSD1, SNX25, ST8SIA4, CD74, ARPC2, SYCE1L, SAT1, PYCARD, LAPTM5, CALM1, SPCS1, HSPA8, AFF3, SETX, IQGAP2, GMFG, MEF2C, B2M, HCST, HSPA6, GPSM3, BLNK, CACYBP, FCMR, GPR183, DOCK2, BAG2, OAZ1

Column: 10020_2025_1266_MOESM8_ESM.xlsx-cluster17-gene
Genes (204): CDK17, SPTA1, ALOX5, MS4A2, CD37, LTC4S, RAPGEF2, CDO1, TACC1, H3-3B, ITM2B, FNBP1, EIF4EBP2, LAPTM5, LMNA, TXNIP, FXYD5, PTGS1, GRK2, CSTB, SATB1, ICAM3, UNC119, TIPARP, RNF125, DIAPH1, FCER1A, WAS, DAZAP2, RNASE4, GRAP2, MAP2K3, VNN2, KIT, TH, ITGB7, PRDX6, IL2RG, PTPN18, CPA3, ADGRE5, IQGAP2, MCL1, ALS2, PKN1, MCTP1, NAAA, REEP5, ORAI3, CLEC3B, SRGN, DUSP6, CACNA1D, INPP5D, NIBAN1, RAB44, CAB39, EIF1, HMGB2, NFKBIA, NFKBIZ, GAPDH, MCTP2, ELF1, PGK1, LRP12, RGS10, IL18, CANX, CAPG, GMFG, DENND4A, MBNL1, DDX5, C5AR1, IRF2BP2, LAT2, RHOG, ARRB1, ITPR2, AHR, EXTL3, HCLS1, AMD1, MYLK3, IKZF1, ANXA1, SYTL3, MYB, ACOX1, LRRFIP1, ADAMTS13, CTSC, ITGB3, LITAF, DOCK10, PRELID2, IQGAP1, GLS, S100A10, UCP2, UBB, TNFAIP8, LCP1, SRSF5, BRD2, RAC2, NDST2, SND1, PTP4A2, WIPF1, SLC36A4, TPSB2, GCSAML, MGST1, BTG2, CLIC1, ZDHHC2, PITPNC1, ALOX5AP, TPM3, AHNAK, NR4A3, PLEKHA2, DOCK11, BIRC3, PDE4B, CYTIP, ELL2, GPX1, HERPUD1, DDIT4, DOCK2, ACSL4, VIM, KANK4, SERPINB1, SH3KBP1, SLC45A3, HSD17B11, MEIS2, BTK, PSMB9, CREM, TENT5A, LMO4, CSF2RB, RHOH, GNPTAB, VWA5A, RAB38, ARHGEF6, ALDOA, NAV2, PTPRCAP, FLI1, PTPRC, PLXNC1, PDE1C, REV3L, PABPC1, LAT, TUBA4A, TPT1, MAN2B1, TLN1, CSRNP1, ARHGDIB, SCCPDH, SYNE2, RUFY3, SMAP2, SRSF2, CD83, ANKIB1, SYNJ1, RAB32, FERMT3, ODC1, FZD5, HK1, MILR1, PIP4K2A, NFKBID, IL33R, LCP2, FCER1G, STXBP5, PARVG, IL6R, HDC, RGS1, NCKAP1L, RAB27B, ARPC1B, PTBP3, GPM6A, SAMSN1, NFKB1, OTULINL, CD63, FCMR, BHLHE40, ORAI2

Column: 10020_2025_1266_MOESM8_ESM.xlsx-cluster17-genes_no_LOC
Genes (216): BRD2, RNF125, ODC1, SYNJ1, PLXNC1, MAP2K3, GLS, SND1, ELF1, PABPC1, DOCK11, BHLHE40, FERMT3, RNASE4, RUFY3, DENND4A, ITGB7, SLC45A3, LRP12, PDE4B, WIPF1, CACNA1D, TPT1, DAZAP2, NDST2, ITGB3, ACSL4, PTPRC, SYNE2, FXYD5, SKIC8, SYTL3, NCKAP1L, UCP2, RAPGEF2, UBB, AMD1, LRRFIP1, IRF2BP2, ALOX5, ORAI2, RGS10, ANXA1, PKN1, IKZF1, ITPRID2, CTSC, LAT2, ARHGEF6, NFKB1, FCER1A, PRELID2, DUSP6, VNN2, SRSF2, AHR, PRDX6, PARVG, NR4A3, GPM6A, HERPUD1, ITPR2, PDE1C, SMAP2, TH, SRSF5, MCL1, CAB39, ALDOA, NFKBIA, KANK4, TXNIP, DOCK10, ICAM3, FNBP1, LAPTM5, OTULINL, SPTA1, NAV2, ITM2B, LCP1, HMGB2, CLEC3B, PAPSS2, PTPRCAP, IL33R, ATP5F1E, IL2RG, CSF2RB, TLN1, CYTIP, MBNL1, CAPG, GMFG, TPSB2, HDC, REEP5, DOCK2, RAC2, CSRNP1, TACC1, SLC36A4, MGST1, CD37, TIPARP, PTBP3, HK1, TNFAIP8, AHNAK, PITPNC1, CDO1, HCLS1, ORAI3, PIP4K2A, S100A10, GRK2, PLEKHA2, LMNA, ARRB1, GPX1, ZNRF1, PTPN18, SH3KBP1, NFKBID, CSTB, ADAMTS13, KIT, NIBAN1, UNC119, CANX, IQGAP1, NAAA, NFKBIZ, LITAF, ANKIB1, TENT5A, CYBA, VWA5A, IL6R, MCTP1, LTC4S, PGK1, TUBA4A, SATB1, TPM3, FCMR, BTG2, SERPINB1, RAB27B, BIRC3, CD200R1, ELL2, CD46, ADGRE5, IQGAP2, PSMB9, GNPTAB, SRGN, MS4A2, RHOG, REV3L, FZD5, CREM, DIAPH1, YBX3, SAMSN1, MYLK3, INPP5D, EIF4EBP2, GCSAML, RAB44, MYB, ALOX5AP, CPA3, MAN2B1, GAPDH, H3-3B, RGS1, RAB32, C5AR1, RAB38, HSD17B11, STXBP5, LMO4, ACOX1, ZDHHC2, LAT, LCP2, WAS, CYCS, DDX5, FLI1, RHOH, BTK, GRAP2, MEIS2, CLIC1, FOSL2, PTP4A2, VIM, EIF1, MCTP2, EXTL3, ARPC1B, AKAP13, SCCPDH, MILR1, ARHGDIB, CD83, CD63, FCER1G, DDIT4, CDK17, PTGS1, ALS2, IL18

Column: 10020_2025_1266_MOESM9_ESM.xlsx-cluster0-gene
Genes (45): MARCKS, CA3, COLEC12, LGALS1, ZEB2, IL33, GPC3, OLFML2A, GNG11, CAPN6, VCAN, FHL1, COL3A1, NEXN, IGF2, PCOLCE2, TCF21, COL4A5, APOE, PMP22, FN1, PHEX, PTPRD, IGFBP6, CAMK2N1, CELF2, COL5A2, COL13A1, PPP1R14A, SVEP1, ARHGAP20, MACF1, COL1A1, AKAP12, COL6A3, ROBO2, MEOX2, COL1A2, WNT2, SELENOP, SEPTIN11, PLPP3, RUNX1T1, OGN, PIEZO2

Column: 10020_2025_1266_MOESM9_ESM.xlsx-cluster0-genes_no_LOC
Genes (46): ROBO2, COL6A3, PIEZO2, CELF2, VCAN, MEOX2, FN1, NEXN, PHEX, WNT2, ZEB2, CAPN6, PPP1R14A, RUNX1T1, OLFML2A, COL4A5, APOE, CAMK2N1, MACF1, COLEC12, OGN, COL5A2, ARHGAP20, MARCKS, COL1A2, PMP22, SVEP1, TCF21, IGF2, IGFBP6, PLPP3, AKAP12, GSTM1, GPC3, SEPTIN11, COL1A1, FHL1, COL13A1, SELENOP, CA3, PTPRD, GNG11, LGALS1, PCOLCE2, IL33, COL3A1

Column: 10020_2025_1266_MOESM9_ESM.xlsx-cluster1-gene
Genes (76): PHLDA1, SCG5, MME, LMO7, IRX1, CFI, CRLF1, CCN2, KRT7, DDX5, SERTM1, CCN1, FAM149A, HES1, CDO1, CNMD, DSTN, MECOM, AGER, ATP1B1, CDH1, ATF3, KRT8, EML4, PDPN, SDC4, NKX2-1, PPP1R3B, EPDR1, ELF3, TACSTD2, FOXA1, SLC34A2, SFTPC, TNFRSF12A, GPRC5A, CXADR, SOX5, PRSS22, CLDN7, LAMP3, CLDN4, ALCAM, TIPARP, SFTA2, PEBP4, FTL, SPINT2, COL2A1, ANXA2, CLDN6, HSPA5, CD9, DUSP5, SERP1, ARG2, CADM1, KRT18, RACK1, TSPAN13, GSTT2B, ATP5MC2, ANXA1, PPDPF, ANXA3, CD24, THBS1, PARD6B, EPCAM, KLF5, ETV5, LRRFIP1, FOXP2, SOX9, DMD, TSTD1

Column: 10020_2025_1266_MOESM9_ESM.xlsx-cluster1-genes_no_LOC
Genes (83): TIPARP, SOX9, CADM1, LMO7, CD24, FAM149A, CDH1, KLF5, TACSTD2, ATP5MC2, ATP5F1E, ARG2, DMD, THBS1, RACK1, ALCAM, CCN1, CD9, SDC4, FOXP2, NKX2-1, EPDR1, PPP1R3B, CLU, KRT7, CXADR, PARD6B, EML4, LRRFIP1, GPRC5A, SCG5, KRT19, CNMD, KRT8, LAMP3, BCAM, DSTN, ATF3, HES1, FTL, SOX5, ETV5, PRSS22, CDO1, PPDPF, COL2A1, AGER, SFTPC, ANXA2, TSTD1, PEBP4, DDX5, ANXA3, CCN2, SFTA2, ELF3, ANXA1, SPINT2, IRX2, ATP1B1, TNFRSF12A, KRT18, MECOM, EPCAM, CRLF1, HSPA5, FOXA1, CLDN6, PDPN, CLDN7, CFI, GNAS, TSPAN13, CLDN4, PHLDA1, SLC34A2, SERP1, IRX1, DUSP5, SERTM1, MME, GSTT2B, CYP1B1

Column: 10020_2025_1266_MOESM9_ESM.xlsx-cluster2-gene
Genes (24): COL14A1, ROBO2, TGFBR3, EFEMP1, CD44, SEMA3C, SDC2, FLRT2, ABI3BP, ANTXR2, TGFBI, SPRY1, PID1, RYR2, NR2F1, SVIL, SERPINE2, FSTL1, PDGFRA, IGF2, DCN, CDH13, ATP2B1, LTBP2

Column: 10020_2025_1266_MOESM9_ESM.xlsx-cluster2-genes_no_LOC
Genes (25): SPRY1, ROBO2, DST, ABI3BP, SVIL, SDC2, FLRT2, DCN, PID1, TGFBI, EFEMP1, NR2F1, IGF2, ATP2B1, COL14A1, TGFBR3, CDH13, LTBP2, ANTXR2, PDGFRA, RYR2, FSTL1, SERPINE2, SEMA3C, CD44

Column: 10020_2025_1266_MOESM9_ESM.xlsx-cluster3-gene
Genes (85): RASIP1, TEK, CDC42EP3, HSPB1, PLK2, GPIHBP1, EGFL7, TIPARP, MEF2C, ROBO4, PREX2, FLI1, DPYSL3, KDR, ARHGAP29, SPARCL1, CYYR1, LXN, CDH5, NREP, HS2ST1, ERG, CALM1, CAVIN2, ITGA5, PAM, CD34, RALB, ZEB1, GASK1B, VIM, TPM3, MSN, EPAS1, COL4A1, FAM43A, VWA5A, IFITM3, SELENOW, LMO2, RAMP2, TMSB4X, EMCN, PECAM1, ECSCR, HPGD, ELMO1, TM4SF1, GNAI2, ADGRF5, GARRE1, ITGA6, SH3GLB1, COTL1, KRT10, CLEC3B, LDB2, FAM13C, SPTBN1, PTPRB, LPAR6, THSD1, CAV1, KLF2, AHR, TSPAN18, COL18A1, CCDC85B, VWF, RGCC, MBNL2, PLVAP, JMJD1C, MMRN1, THBD, RASGRP3, FABP5, ELK3, TCF4, ARHGAP18, SMAGP, SCARF1, ETS1, RDX, CAV2

Column: 10020_2025_1266_MOESM9_ESM.xlsx-cluster3-genes_no_LOC
Genes (92): FABP5, SPTBN1, LMO2, CD36, GPIHBP1, SMAGP, CDC42EP3, ZEB1, SH3GLB1, GASK1B, APOA1, ERG, RDX, FAM13C, TCF4, ADGRF5, LPAR6, SELENOW, PECAM1, GNAI2, CALM1, VWA5A, DPYSL3, COL4A1, FAM43A, NREP, CAVIN2, MSN, PLVAP, RASGRP3, EPAS1, MMRN1, CAV2, VIM, KDR, RGCC, CD34, PAM, GNAS, JMJD1C, COL4A2, TEK, KRT10, ECSCR, FLI1, RALB, HPGD, EGFL7, CCDC85B, ARHGAP18, IFITM1, ELMO1, LDB2, LXN, SPARCL1, MBNL2, CYYR1, ITGA5, IFITM3, RAMP2, PREX2, CDH5, MEF2C, THSD1, TM4SF1, CLEC3B, PLK2, HSPB1, ELK3, CAV1, ITGA6, TPM3, GARRE1, SULT1A1, ARHGAP29, TMSB4X, ETS1, COTL1, KLF2, PTPRB, AHR, ROBO4, COL18A1, THBD, SCARF1, RASIP1, TIPARP, TSPAN18, VWF, HS2ST1, EMCN, CLEC2B

Column: 10020_2025_1266_MOESM9_ESM.xlsx-cluster4-gene
Genes (106): PTMA, CENPW, KNL1, BIRC5, RHNO1, TMPO, CKS1B, UBE2C, ATAD2, AURKA, CALM3, CDKN2C, DEK, CKAP5, CENPA, TYMS, SHCBP1, MKI67, FBXO5, HMGN2, CCNB1, CKAP2L, CENPN, DLGAP5, CENPK, ANP32E, ASPM, SPC24, KIF20A, PBK, G2E3, DEPDC1, H2AZ1, UHRF1, DIAPH3, CCNA2, AURKB, CDCA3, NUCKS1, HMMR, KIF4A, HMGB3, KNSTRN, ESCO2, KIF11, LMNB1, UBE2T, TTK, PCLAF, ARL6IP1, NCAPD2, CALM2, CDCA2, KIF22, SAE1, RAD21, NUF2, MIS18BP1, PTTG1, UBE2S, MXD3, CCNB2, TPX2, UBL4A, KIF2C, PIMREG, STMN1, NEK2, ECT2, CDKN3, KPNA2, CKAP2, KIFC1, CENPL, PRC1, KIF20B, NCAPG, DUT, NUSAP1, CIT, CDCA8, NCAPD3, BUB3, TUBB, TOP2A, ARHGAP11A, SGO2, SMC4, CDC20, MAD2L1, KIF23, EZH2, PLK1, ANLN, CENPE, KIF15, RACGAP1, MND1, BUB1B, NDC80, PTN, HMGB2, CENPF, SMC2, BUB1, CMC2
